Paper: PMC9853064 (part 4 of 11)
Source: Rummagene, which extracts columns of genes from supplementary tables. Genes are given as human symbols even where the study used another organism, and not in the table's order.

Column: DataSheet_2.xlsx-c9-gene
Caption: as determined by Seurat’s FindAllMarkers, across all clusters. Complete gene lists are given in **Supplementary File 2**  Click here for additional data file
Genes (299): ABRACL, ADGRG5, AHI1, AK7, ALDH18A1, ALDOC, ANP32B, ARHGAP18, ARHGDIB, ARPC2, ARPC4, ASNS, ATP1B1, ATP2A3, ATP5F1A, ATP5F1E, ATP5IF1, ATP5MC2, ATP5MF, ATP5MJ, BEND5, BEX3, BHLHE40, BIN1, BLOC1S6, BOLA3, BRI3BP, BZW1, CADM4, CAMK2G, CARD9, CASP6, CASP9, CASS4, CBL, CCND1, CCND2, CCNI, CD101, CD5, CD79A, CDC14A, CDCA7L, CDH1, CDH3, CDHR1, CFAP36, CFAP97, CHCHD5, CHRDL1, CLDND1, CMTM7, COL27A1, COTL1, COX5A, CRTAM, CSF3R, CWC27, CX3CR1, CYB561A3, CYLD, CYP2S1, DDT, DDX21, DENND1C, DENND5B, DFFB, DNAJB1, DNLZ, DNMBP, DOCK10, DPP4, DTX1, DTX2, DUSP23, DYNLT3, ECH1, EEF1A1, EEF1B2, EEF1D, EEF1G, EEF2, EID1, EIF3E, EIF3F, EIF3G, EIF3H, EIF3K, EIF4B, EIF4G3, EML4, EPAS1, EPHA2, ERCC1, ESYT1, ETV2, EXOC6, F11R, F2R, F2RL2, FABP3, FASN, FAU, FBXL6, FBXW7, FCER1A, FCRL3, FCRL4, FYN, GABARAPL2, GALM, GATAD2A, GDI2, GGCT, GLTP, GNLY, GSN, GSTP1, GUCY1A1, HHEX, HIKESHI, HINT2, HS3ST1, HS6ST1, HSPD1, HSPH1, ID2, IER5L, IFI30, IGFLR1, IL16, INPP4B, INPP5B, ITGA2B, ITGA5, JAK2, JUND, KCNK12, KCNK16, KCNK17, KCTD11, KLRK1, LCN2, LIMD2, LPIN2, LRATD2, LRBA, LRRC1, LY86, MAN1A1, MAP4K1, MATK, MED21, METTL9, MIF, MNMIP1, MPP7, MS4A8, MTHFD1, MYC, MYCBP, MYCBP2, MYO5C, N4BP2, NACA, NAGA, NAPSA, NAV2, NDFIP2, NDUFB10, NDUFC2, NDUFS8, NHP2, NME2, NPAS2, NT5C, OAT, OXCT1, P2RY10, PAK1, PCDHAC2, PDGFA, PEBP1, PID1, PIM3, PKIB, PLA2G5, PLAGL1, PLEKHA5, PLGRKT, POLR1F, PPA2, PPFIBP1, PPP1R14A, PRAM1, PRDX5, PRELID3B, PRKCB, PRSS12, PSMG4, PSPH, PTPN22, PWP1, PYGB, RAB24, RAC2, RACK1, RAD18, RAP1A, RARA, RASAL3, RASGEF1B, RETN, REXO2, RILPL2, RINL, RNF135, RNF144B, RNF157, RNF44, RPA3, RUNX2, RUNX3, S1PR5, SAPCD1, SCAMP5, SCAND1, SCAP, SEPTIN6, SESN2, SH3BGRL, SH3BP1, SLA, SLAMF9, SLC20A1, SLC25A6, SMAD7, SMC5, SMIM20, SNX20, SNX24, SOD1, SOX4, SPINT2, SREBF2, SREK1IP1, SRP19, SSR2, SSU72, ST14, STK17A, STK38L, STOM, SUCNR1, SULF2, TBC1D15, TBC1D9, TERF1, TERF2IP, TET1, TIFAB, TIMCC, TJP2, TMA7, TMEM131L, TNFRSF13C, TNNI2, TOMM7, TP53I3, TSC22D1, TSTD1, TVP23A, U2AF1L4, UBA52, UBALD2, UBE2H, UNC119, UQCC2, UQCR10, UQCRH, UTRN, UXT, VAMP8, VMP1, VPS4A, VRK1, VSIG2, WDFY2, XXYLT1, ZC3H10, ZC3H18, ZFAND2A, ZNF296, ZNF362, ZNF366, ZNF385A, ZNHIT6, ZNRF1, ZP3

Column: DataSheet_2.xlsx-c10-gene
Caption: as determined by Seurat’s FindAllMarkers, across all clusters. Complete gene lists are given in **Supplementary File 2**  Click here for additional data file
Genes (482): ABCA1, ABHD12, ACAA1, ACO1, ACP2, ACP5, ACSF2, ACSS3, ADA, ADAM10, ADCY7, ADGRE5, ADM, AGTRAP, AHCY, AIF1, AKAP10, AKR1A1, AKR1B1, ALDH1A1, ALOX5, AMDHD2, AOAH, AOC1, AP1B1, AP2A2, AP2S1, APLP2, APOE, APP, APPL2, ARHGAP12, ARHGAP17, ARHGAP5, ARL14EP, ARMCX3, ARRDC3, ARSB, ASAH1, ASPA, ATG4C, ATOSA, ATOX1, ATP13A2, ATP13A3, ATP6AP1, ATP6AP2, ATP6V0D2, ATP6V1G1, ATRAID, AXL, BAG2, BAIAP2, BANK1, BCAM, BCAP31, BDH2, BLVRA, BLVRB, BMPR2, BRI3, BRMS1, C1QA, C1QB, C1QC, C1R, C2, C2CD2L, C3AR1, C5AR1, CADM1, CALU, CANX, CARD11, CAT, CCDC107, CCDC152, CCL3, CCL4, CCR1, CCR5, CCRL2, CD14, CD163, CD2, CD22, CD300H, CD300LG, CD302, CD38, CD53, CD5L, CD63, CD68, CD72, CD82, CD84, CD86, CEACAM1, CEPT1, CFD, CFP, CHCHD10, CHST2, CHSY1, CITED4, CLCC1, CLCN7, CLEC1A, CLEC4F, CLEC7A, CLN3, CLN8, CMTM3, CNN3, CNTLN, COLGALT1, CR2, CREG1, CRYBG3, CRYL1, CSF1R, CSTB, CTDSPL, CTNNAL1, CTNND1, CTNS, CTSA, CTSB, CTSC, CTSD, CTSF, CTSK, CTSS, CTSZ, CTTNBP2, CYB561A3, CYFIP1, CYP4V2, DAB2, DBNDD2, DEFB4A, DHRS3, DIP2B, DLL1, DNER, DPP7, DRAM1, DRAM2, DTNBP1, DUSP6, DYSF, ELL2, ENPP2, ENTPD1, ENTPD8, EPB41L2, EPB41L3, ETS2, ETV1, EXT1, EYA3, FADS6, FAM174A, FAM181B, FCGR1A, FCGR3A, FCGRT, FCN1, FMNL2, FNDC3B, FOLR2, FRMD4A, FRMD4B, FTH1, FTL, FUCA1, FYB1, GAB1, GALNT1, GAS6, GBP4, GCNT1, GDA, GFRA2, GGTA1, GLB1, GLMP, GLUL, GNG2, GNG7, GNPDA1, GNPTAB, GNS, GOLM2, GPNMB, GPR155, GPR34, GPR87, GRINA, GRK5, GRN, GUSB, GYPC, HADH, HEBP1, HEXA, HEXB, HIBADH, HMOX1, HPSE, HSPE1, HTRA1, ICOS, IDH1, IFI6, IFNGR1, IGF1, IGF2R, IL10, IL18, IQGAP2, ITGAM, ITM2B, ITSN1, JKAMP, KANK1, KIRREL2, LAMP1, LAMTOR1, LAMTOR2, LAPTM4A, LAPTM5, LAT2, LDAF1, LDLR, LDLRAP1, LEPROT, LEPROTL1, LGALS3, LGALS3BP, LGALS9, LGMN, LHFPL2, LILRA4, LIPA, LMO4, LNPK, LRRC25, LTBP1, LY9, LY96, LYSET, MAFG, MAN1C1, MAN2B1, MARCO, MAT2B, MCF2L, MCOLN1, MCUB, MERTK, MFSD11, MGAT1, MITF, MKNK1, MMP14, MOSPD2, MRC1, MS4A7, MSR1, MT1E, MT2A, MT3, MTSS1, MYO5A, NAAA, NAGLU, NCEH1, NCK1, NCOA1, NCSTN, NDST1, NFATC1, NFE2L2, NKG7, NOP10, NPC2, NR1H3, NRP1, NRTN, NUDT9, NUPR1, OCIAD2, OSBPL1A, P2RX4, P4HA1, PAOX, PARVB, PATL1, PDGFB, PDIA3, PDIA5, PEDS1, PEPD, PGM2, PGPEP1, PHACTR4, PHTF2, PICALM, PKIB, PLA2G15, PLA2G4A, PLA2R1, PLAC8, PLAU, PLCL1, PLD3, PLIN2, PLOD1, PLPP5, PLTP, PLXNB2, PMEPA1, PNRC2, POMP, PPARG, PPDPF, PPIC, PRDX1, PRKACB, PRKAR2B, PROCA1, PROS1, PRXL2C, PSAP, PSTPIP2, PTAFR, PTGS1, PTP4A2, PTPN6, PTPRJ, PYROXD2, RAB12, RAB20, RALGDS, RAMP1, RAPGEF2, RARRES1, RARRES2, RASA3, RASSF4, RBM47, RCN1, REEP3, RENBP, RESF1, RETREG2, RGL1, RHBDF2, RHOQ, RIN2, RNASE6, RNASET2, RNF128, RNF130, RTN1, RXRA, SAMD4A, SARAF, SASH1, SAT1, SBF2, SCAMP2, SCARB1, SCARB2, SCIN, SCPEP1, SDC3, SDC4, SDHD, SDK1, SEC14L1, SEC24D, SELENOP, SELL, SERINC1, SESN1, SFT2D1, SGK3, SGMS1, SGPL1, SGSH, SIGLEC1, SIRPA, SIRT2, SLC12A7, SLC15A3, SLC16A9, SLC1A3, SLC29A1, SLC31A1, SLC31A2, SLC35F5, SLC35F6, SLC37A3, SLC39A10, SLC40A1, SLC43A1, SLC43A2, SLC49A4, SLC66A2, SLC7A7, SLC9A6, SLC9A9, SLCO2B1, SMAD5, SMARCA1, SMPDL3A, SMS, SNCA, SNX24, SNX9, SORBS3, SORL1, SPART, SPATS2L, SPIC, SPTLC1, SRGAP1, STAB1, STX12, SUCNR1, SULT1A1, SUSD6, SYNE2, TAX1BP1, TBC1D1, TBC1D12, TBC1D9B, TBXAS1, TCF7L2, TCN2, TENT5A, TEX12, TFEC, TGFBR2, TIMD4, TIMP2, TM7SF3, TMCC1, TMCO1, TMEM140, TMEM168, TMEM236, TMEM37, TMEM51, TMEM86A, TMIGD3, TNFAIP3, TNFRSF21, TNS3, TPP1, TRIB1, TRIM25, TRPM2, TSPAN4, TSPAN7, TSPAN9, TTYH3, UGCG, ULK2, VAT1, VAV1, VCAM1, VKORC1, VSIG4, WSB1, WWP1, ZFP36L2, ZFYVE21, ZNRF2

Column: DataSheet_2.xlsx-c11-gene
Caption: as determined by Seurat’s FindAllMarkers, across all clusters. Complete gene lists are given in **Supplementary File 2**  Click here for additional data file
Genes (582): AASDHPPT, ABRACL, ACACB, ACAT2, ACP1, ADK, ADSL, AHSA1, AIFM1, AK2, ALYREF, ANAPC11, ANP32A, ANP32B, ANP32E, ANPEP, ANXA6, APEX1, ARHGAP18, ARHGDIA, ARHGDIB, ARL2, ARL6IP6, ARPC2, ASF1B, ATAD2, ATAD5, ATIC, ATP1B1, ATP5F1A, ATP5F1B, ATP5F1C, ATP5F1E, ATP5IF1, ATP5MC1, ATP5MC2, ATP5MC3, ATP5ME, ATP5MJ, ATP5PF, ATP5PO, ATRIP, ATXN10, BANF1, BARD1, BATF3, BCCIP, BID, BIN1, BLM, BLOC1S2, BOLA3, BRCA1, BRCA2, BRI3BP, BTF3, BUB3, BUD23, BZW2, C1QBP, CACYBP, CALML4, CARHSP1, CASP2, CASP8AP2, CBX1, CBX5, CCDC167, CCDC34, CCND1, CCND2, CCNE2, CCT2, CCT3, CCT4, CCT5, CCT6A, CCT7, CCT8, CDC25A, CDC6, CDCA7, CDCA7L, CDK2, CDK2AP1, CDK2AP2, CDK4, CDV3, CEBPZ, CENPH, CENPK, CENPM, CENPQ, CENPS, CENPU, CENPW, CENPX, CEP78, CETN3, CHAF1A, CHCHD2, CHEK1, CHRAC1, CIAO2A, CISD1, CKB, CLEC9A, CLIC1, CLSPN, CMC2, CNBP, COA3, COMMD10, COPS3, CORO1A, COX5A, COX7A2, CSE1L, CUEDC2, CYCS, CZIB, DAD1, DBI, DCK, DCTPP1, DDT, DDX21, DDX39A, DDX39B, DEK, DENR, DGCR6L, DHFR, DKC1, DNAJA1, DNAJC9, DNMT1, DPY30, DSCC1, DSN1, DTL, DTYMK, DUT, DYNLT2B, EBNA1BP2, EEF1A1, EEF1B2, EEF1D, EEF1G, EID1, EIF1AX, EIF2S1, EIF3A, EIF3B, EIF3I, EIF4A1, EIF4E, EIF4G1, EIF5A, ENO1, ENY2, EPRS1, ERH, ESD, EXOSC4, EXOSC6, F2RL2, FABP3, FANCI, FARSB, FASN, FBL, FCER1A, FEN1, FKBP3, FKBP4, FNBP1L, FUS, FXYD6, G3BP1, GAMT, GAPDH, GDI2, GGCT, GINS1, GINS2, GLRX3, GMDS, GMNN, GNL3, GRPEL1, GSN, GSPT1, GTF2A2, GTF2H5, GTPBP4, H2AZ1, H2AZ2, H3-3A, HAT1, HDAC2, HDGF, HELLS, HIKESHI, HINT1, HIRIP3, HLTF, HMGA1, HMGB1, HMGB2, HMGN1, HNRNPA1, HNRNPA3, HNRNPAB, HNRNPD, HNRNPR, HPF1, HPRT1, HSP90AA1, HSP90AB1, HSPA8, HSPD1, HSPE1, ID2, IDH2, IFRD2, IL16, ILF2, ILF3, IMPDH2, INTS11, IRF8, IVNS1ABP, KCNK17, KNOP1, KNTC1, LARS1, LCP1, LDHB, LGALS1, LIG1, LIMD2, LLPH, LMNB1, LRBA, LSM3, LSM4, LSM5, LSM6, LSM7, LY86, LYAR, MACROH2A1, MAGOH, MAGOHB, MANF, MATK, MCM10, MCM2, MCM3, MCM4, MCM5, MCM6, MCM7, MDH1, MDH2, MED30, MELK, MESD, METTL1, MGST3, MIF, MIS18A, MKKS, MLEC, MND1, MPHOSPH6, MRTO4, MS4A8, MSH2, MSH6, MT3, MTHFD1, MYBL2, MYC, MYCBP, MZT2B, NAA10, NAA38, NACA, NANP, NAP1L1, NAP1L4, NASP, NAT10, NCAPG, NCAPH2, NCBP2, NDUFA13, NDUFAB1, NDUFB10, NDUFB11, NDUFB4, NDUFB5, NDUFC1, NDUFS5, NDUFS6, NDUFV2, NHP2, NIFK, NIPSNAP3A, NME1, NME2, NOLC1, NOP14, NOP56, NOP58, NPAS2, NPM1, NPM3, NSD2, NT5C, NUBP2, NUCKS1, NUCLEOLIN, NUDC, NUDT5, NUP54, NUP85, NUTF2, NXT1, ODC1, OLA1, ORC1, OSTC, PA2G4, PAFAH1B3, PAICS, PAK1, PALB2, PARK7, PARP1, PARVG, PBDC1, PCLAF, PCNA, PDCD11, PDCD5, PDCL3, PEBP1, PFDN4, PFDN6, PFKP, PGAM1, PHB1, PHB2, PHF5A, PHGDH, PHPT1, PIM3, PINX1, PITHD1, PKMYT1, PLBD1, PLD4, PLPP1, PNO1, POLA1, POLD1, POLD3, POLE3, POLR1G, POLR2E, POLR2G, POLR2L, POMP, PPA2, PPIA, PPID, PPIH, PPM1G, PPP1R14B, PRDX5, PRELID1, PRMT1, PRPF19, PRPS1, PSIP1, PSMA5, PSMA6, PSMA7, PSMB3, PSMB5, PSMB7, PSMB8, PSMB9, PSMC3IP, PSMG1, PSMG2, PSMG3, PTGES3, PTGR1, PTMA, PTPMT1, PTTG1, PUF60, PWP1, RAB30, RAB32, RAB7B, RACK1, RAD50, RAD51, RAD51AP1, RAN, RANBP1, RARS1, RBBP7, RBBP8, RBL1, RBM3, RBM8A, REX1BD, RFC2, RFC3, RFC4, RFC5, RIF1, RMI2, RNASEH2A, RNASEH2B, RNASEH2C, RNPS1, RPA2, RPA3, RPIA, RRM1, RRM2, RRP1B, RSL1D1, RSL24D1, RTRAF, RUNX3, RUVBL1, RUVBL2, RWDD1, SAE1, SARNP, SCAND1, SDF2L1, SEC61G, SEH1L, SEM1, SEPTIN6, SERBP1, SET, SF3A3, SF3B3, SF3B5, SF3B6, SFXN1, SHMT2, SIVA1, SLBP, SLC20A1, SLC25A4, SMARCB1, SMARCC1, SMC1A, SMC2, SMC3, SMC4, SNCA, SNRNP25, SNRNP40, SNRPA, SNRPA1, SNRPB, SNRPD1, SNRPD2, SNRPD3, SNRPF, SNRPG, SNRPN, SNX22, SNX3, SOD1, SORD, SPC24, SPINT2, SRM, SRPK1, SRSF1, SRSF10, SRSF2, SRSF3, SRSF7, SRSF9, SSB, SSBP1, SSR4, SSRP1, STMN1, STOM, STOML2, SUCLG1, SUMO3, SUPT16H, SUZ12, SYNCRIP, TCF19, TCOF1, TCP1, TEX30, TFDP1, THYN1, TIFAB, TIMCC, TIMELESS, TIMM10, TIMM13, TIMM8A, TIMM8B, TK1, TMA7, TMEM126A, TMEM256, TMEM258, TMPO, TOMM20, TOMM22, TOMM40, TOMM5, TOMM6, TOMM7, TOPBP1, TP53, TPI1, TPM3, TRIM28, TRIP13, TRMT112, TSR1, TTC1, TUBA1B, TXNDC17, TXNL4A, TYMS, U2AF1, UBA2, UBE2A, UBE2I, UBE2N, UBL4A, UCHL3, UCHL5, UHRF1, UQCC2, UQCRQ, USP1, VARS1, VBP1, VDAC1, VDAC2, VRK1, WDFY4, WDHD1, WDR43, WDR75, WDR76, WEE1, XRCC1, XTBD1, YBX1, YDJC, YWHAB, YWHAE, YWHAQ, ZC3H10, ZGRF1, ZNF367, ZNF593

Column: DataSheet_2.xlsx-c12-gene
Caption: as determined by Seurat’s FindAllMarkers, across all clusters. Complete gene lists are given in **Supplementary File 2**  Click here for additional data file
Genes (756): ABCF1, ABCG2, ACP1, ACSL4, ADD1, ADD3, ADK, ADSL, AGGF1, AIFM1, AK2, ALDH16A1, ALYREF, ANAPC11, ANLN, ANP32A, ANP32B, ANP32E, ANPEP, ANXA2, ANXA6, AP3B1, APEX1, APIP, ARHGAP18, ARHGDIA, ARHGDIB, ARHGEF39, ARL2, ARL6IP1, ARPC2, ARPC3, ARPC5L, ASF1B, ASPM, ATAD2, ATAD5, ATIC, ATP5F1A, ATP5F1B, ATP5F1C, ATP5F1E, ATP5IF1, ATP5MC1, ATP5MC3, ATP5MJ, ATP5MK, ATP5PF, ATP6V0A2, ATXN10, AURKA, AURKB, BANF1, BARD1, BATF3, BCAS2, BCCIP, BCL6, BCL7C, BDP1, BFSP2, BIRC5, BLOC1S2, BMS1, BOLA3, BORA, BRCA1, BRCA2, BRI3BP, BUB1, BUB1B, BUB3, BUD23, BZW2, C1QBP, CACYBP, CALM3, CAP1, CAPRIN1, CARHSP1, CASP6, CBX1, CBX5, CCAR1, CCDC18, CCDC34, CCDC59, CCNA2, CCNB1, CCNB2, CCT2, CCT3, CCT4, CCT5, CCT6A, CCT7, CCT8, CD79A, CDC20, CDC25B, CDC27, CDC37, CDC45, CDC6, CDCA2, CDCA3, CDCA5, CDCA7, CDCA8, CDK1, CDK2, CDK2AP2, CDK4, CDK5RAP2, CDKN2C, CDKN3, CEBPZ, CENPA, CENPC, CENPE, CENPF, CENPH, CENPI, CENPK, CENPM, CENPN, CENPP, CENPQ, CENPS, CENPT, CENPU, CENPW, CENPX, CEP295, CEP55, CEP57, CEP78, CETN3, CFAP97, CHAF1A, CHD4, CHRAC1, CIAO2A, CIP2A, CKAP2, CKAP2L, CKAP5, CKB, CKS2, CLEC9A, CLIC1, CLSPN, CMC2, CMSS1, CNBP, COMMD10, CORO1A, COX7A2, CPAP, CRELD2, CSE1L, CSNK2A1, CST3, CTCF, CTR9, CUEDC2, CUX1, CWC15, CYB5B, CYC1, CYCS, CYFIP2, DAD1, DBF4, DBI, DCK, DCTPP1, DDIAS, DDOST, DDX39A, DDX39B, DEK, DEPDC1, DESI2, DHFR, DHX9, DIAPH3, DKC1, DLGAP5, DNAJA1, DNAJC8, DNAJC9, DNMT1, DOCK1, DPY30, DPYSL2, DRAP1, DSN1, DTYMK, DUT, E2F8, ECT2, EED, EIF1AX, EIF2S1, EIF2S2, EIF3A, EIF3L, EIF4G1, EIF4G2, EIF5, EIF5A, ENO1, ENY2, EPHX1, EPRS1, ERCC6L, ERH, ERP29, ESCO2, ESD, ESPL1, EXOSC8, EZH2, FANCD2, FANCI, FBL, FBXO5, FCER1A, FEN1, FKBP2, FKBP3, FKBP4, FLOT2, FNBP1L, FOXM1, FUS, FXYD6, G3BP1, GCAT, GDI2, GINS1, GINS2, GMDS, GMNN, GNAI2, GNB2, GPSM2, GSPT1, GTSE1, H1-10, H1-2, H1-4, H2AC11, H2AC21, H2AC25, H2AC4, H2AC6, H2AJ, H2AZ1, H2AZ2, H2BC15, H2BC18, H2BC21, H2BC3, H2BC5, H3-3A, H3C7, HACD3, HACD4, HAT1, HAUS2, HAUS4, HDAC2, HDAC8, HDGF, HIKESHI, HJURP, HLTF, HMCES, HMGA1, HMGB1, HMGB2, HMGB3, HMGN1, HMGN5, HMGXB4, HMMR, HNRNPA1, HNRNPA2B1, HNRNPA3, HNRNPAB, HNRNPD, HNRNPK, HNRNPM, HNRNPR, HNRNPU, HNRNPUL1, HNRNPUL2, HP1BP3, HPF1, HPRT1, HSP90AA1, HSP90AB1, HSP90B1, HSPD1, HYPK, ID2, IDH2, ILF2, ILF3, IMMT, IMPDH2, INCENP, IQGAP3, IRF8, JPT1, KCTD3, KIAA0586, KIF11, KIF14, KIF15, KIF18A, KIF20A, KIF20B, KIF22, KIF23, KIF2A, KIF2C, KIF4A, KIFC1, KNL1, KNSTRN, KNTC1, KPNA2, KPNB1, LARS1, LBR, LCP1, LDHB, LGALS1, LIG1, LLPH, LMNB1, LMNB2, LMO2, LPAR6, LRBA, LRRK2, LSM2, LSM3, LSM4, LSM5, LSM7, LYAR, MACROH2A1, MAGOH, MAGOHB, MANF, MATR3, MBD4, MCM10, MCM2, MCM3, MCM4, MCM5, MCM6, MCM7, MDH1, MDH2, MED30, MELK, METAP2, METTL26, METTL9, MIF, MIS18A, MIS18BP1, MKI67, MLEC, MND1, MORF4L1, MPHOSPH9, MRTO4, MS4A1, MS4A8, MSH2, MSL3, MTDH, MTF2, MTFR2, MTHFD1, MTPN, MXD3, MYBL2, MYEF2, MZT1, MZT2B, NAA38, NANS, NAP1L1, NAP1L4, NARS1, NASP, NCAPD2, NCAPD3, NCAPG, NCAPG2, NCAPH, NCBP2, NDC80, NDE1, NDUFA2, NDUFA5, NDUFB1, NDUFB10, NDUFB2, NDUFB6, NDUFB7, NDUFB8, NDUFC1, NDUFS2, NDUFS4, NDUFS5, NDUFV2, NEDD8, NELFCD, NELFE, NIFK, NME2, NMT1, NOL7, NOLC1, NOP56, NOP58, NPM1, NSD2, NSL1, NUCKS1, NUCLEOLIN, NUDC, NUDT1, NUDT2, NUDT21, NUDT5, NUF2, NUP210, NUP37, NUP85, NUP88, NUSAP1, NUTF2, NXT1, OARD1, OAZ1, ODC1, ODF2, OSTC, P2RY6, PA2G4, PABIR2, PAFAH1B3, PAICS, PAK1, PARP1, PARP2, PARPBP, PBDC1, PBK, PCLAF, PCM1, PCNA, PDAP1, PDCD5, PDIA4, PDS5A, PDS5B, PDZD11, PEBP1, PFDN4, PFKP, PHB1, PHF10, PHF5A, PHF6, PHGDH, PIMREG, PLA2G7, PLBD1, PLD4, PLK1, PLK4, PLP2, PLPP1, PMF1, PNN, PNRC2, POLA1, POLD3, POLE3, POLH, POLQ, POLR2E, POLR2G, POLR2L, PPA2, PPIA, PPIH, PPIL1, PPM1G, PPP1CA, PPP1CB, PPP1CC, PPP1R14B, PRC1, PRDX4, PRMT1, PRPF19, PRPS1, PRR11, PSAT1, PSIP1, PSMA3, PSMA4, PSMA5, PSMA6, PSMA7, PSMB1, PSMB3, PSMB4, PSMB6, PSMB7, PSMB8, PSMB9, PSMC1, PSMC2, PSMC3, PSMC5, PSMD14, PSMD8, PSMG2, PSMG3, PTBP1, PTGES3, PTGR1, PTMA, PTRHD1, PTTG1, PUF60, RAB30, RAB32, RAB7B, RAB8A, RAC2, RACGAP1, RAD21, RAD23A, RAD50, RAD51AP1, RALA, RAN, RANBP1, RANGAP1, RBBP7, RBL1, RBM3, RBM8A, RDM1, REEP4, RFC1, RFC3, RFC4, RFC5, RGS10, RHNO1, RIF1, RMI2, RNASEH2A, RNASEH2B, RNASEH2C, RNPS1, RPA2, RPA3, RPN1, RPN2, RRM1, RRM2, RSL1D1, RTRAF, RUMY1, RUVBL1, RWDD1, SACK1D, SAE1, SAFB, SARNP, SASS6, SCAF11, SCAND1, SDAD1, SDF2L1, SEM1, SEPTIN1, SEPTIN6, SEPTIN7, SERBP1, SET, SF3A3, SF3B2, SF3B5, SF3B6, SFPQ, SGO1, SGO2, SHCBP1, SHTN1, SIVA1, SKA1, SKA2, SKA3, SLAMF8, SLBP, SMARCA4, SMARCA5, SMARCB1, SMARCC1, SMC1A, SMC2, SMC3, SMC4, SMCHD1, SMN2, SNCA, SNRPA, SNRPA1, SNRPB, SNRPD1, SNRPD2, SNRPD3, SNRPF, SNRPG, SNX22, SNX3, SOD1, SPAG5, SPC24, SPC25, SPCS3, SPDL1, SPINT2, SPTBN1, SRBD1, SRPK1, SRRM1, SRSF1, SRSF10, SRSF2, SRSF3, SRSF4, SRSF6, SRSF7, SRSF9, SSB, SSBP1, SSRP1, ST13, STIP1, STMN1, STOML2, STRBP, SUCLG1, SUDS3, SUMO2, SUN2, SUPT16H, SUZ12, SYNCRIP, TACC3, TAF15, TCEA1, TCERG1, TCF19, TCOF1, TCP1, TES, TEX30, THRAP3, TIFAB, TIMCC, TMA7, TMEM126A, TMPO, TOMM5, TOP1, TOP2A, TOPBP1, TP53, TPI1, TPM3, TPRKB, TPX2, TRIM28, TRIP13, TRIT1, TRMT112, TROAP, TSTD3P, TTF2, TTK, TUBA1B, TUBA4A, TUBB, TUBB4B, TUBG1, TXNDC5, TYMS, U2AF1, UBE2C, UBE2E3, UBE2I, UBE2K, UBE2N, UBE2S, UBE2V1, UBL4A, UCHL3, UCHL5, UHRF1, UQCC2, UQCRQ, USP1, USP10, USP7, VASH1, VBP1, VDAC1, VDAC2, VMA22, VPS26A, VRK1, WBP11, WDFY4, WDHD1, WDR76, WEE1, XRCC1, XTBD1, YBX1, YIF1B, YWHAB, YWHAE, YWHAQ, ZNF511, ZNF800, ZWILCH, ZWINT

Column: DataSheet_2.xlsx-c13-gene
Caption: as determined by Seurat’s FindAllMarkers, across all clusters. Complete gene lists are given in **Supplementary File 2**  Click here for additional data file
Genes (512): AATF, ABCD1, ABCG2, ABRACL, ACACB, ACAT2, ACLY, ACTR3, ADGRG5, AHCYL2, AHR, AK7, ALDOA, ALDOC, ANAPC13, ANP32A, ANP32B, ANP32E, ANXA2, ANXA5, ANXA6, AP1S3, APEX1, ARF3, ARFGAP3, ARFGEF1, ARFIP1, ARHGAP1, ARHGAP18, ARID4A, ARPC2, ARPC5L, ARPIN, ASGR1, ATG3, ATP10D, ATP5F1A, ATP5MC2, ATP5MC3, ATP5MK, ATP5PO, ATP6V1D, ATXN10, B3GNT2, B4GALT6, BCL6, BDH2, BEND5, BEX3, BEX5, BIN1, BIRC5, BLNK, BLOC1S1, BLOC1S2, BLOC1S6, BMAL1, BPI, BRCA2, BRI3BP, BUD23, C1QBP, CA2, CALML4, CAMK1, CASS4, CBX1, CCDC125, CCDC136, CCDC167, CCDC50, CCL19, CCND2, CD164L2, CD1B, CD247, CD9, CDC42BPA, CDH17, CDK13, CDK18, CDV3, CENPE, CENPF, CENPH, CEP85L, CFAP36, CIAO2B, CIRBP, CKAP5, CKB, CKS2, CLDN10, CLEC10A, CLIC1, CLSPN, CMIP, CMTM7, CNIH2, CNOT6L, COL27A1, COX17, COX20, CREB3, CREB3L2, CREB5, CRIM1, CRTAM, CSRP2, CST3, CWC15, CWC27, CX3CR1, CYB561A3, CYTH4, DAAM1, DAPP1, DDB1, DEK, DEUP1, DHFR, DIP2B, DLG3, DLX3, DNAH11, DNMT1, DNMT3A, DOCK1, DOCK10, DOCK5, DOCK8, DOP1A, DPY30, DRAP1, DSE, DSTYK, DTX1, DUT, DYNC1LI1, DYNLT2B, EBAG9, EBF4, EDNRA, EDNRB, EEF1E1, EHD4, EID1, EIF1AX, ELANE, ELK3, ELOVL6, EMID1, ENO4, ENTREP1, EPAS1, EPHA2, ERCC3, ESCO1, EZR, F11R, FAM107B, FAM110A, FAM167A, FBXL6, FERMT3, FIS1, FKBP5, FLT3, FURIN, FXYD5, FYB2, FYN, G3BP1, GADD45A, GALNT2, GATD3, GBGT1, GCSAM, GGCT, GINS1, GLG1, GLIPR1, GMPS, GNG10, GNPDA1, GPX1, GRHPR, GSN, GSPT2, GSTK1, GTF2B, GTF2E2, GUCY1A1, H2AZ1, H2AZ2, H2BC15, H3-3A, HAUS7, HDAC1, HDAC9, HDGF, HIGD2A, HIKESHI, HINT2, HLX, HMGB1, HMGB3, HMGCR, HMGN1, HNRNPA1, HNRNPA3, HNRNPC, HNRNPD, HS6ST1, HSH2D, HSPB1, HSPE1, HYOU1, ID2, IDH2, IDH3A, IFI30, IFT27, IL18BP, IQGAP1, ITGB1, ITPRIP, ITSN2, JUND, KCNH2, KCNK17, KCTD11, KLHL20, LBH, LCLAT1, LCP1, LDHB, LIMD2, LMO4, LMTK2, LPAR6, LPXN, LSM3, LSM7, LTB, LYST, MAGED2, MAGEF1, MAGOH, MAGOHB, MAL, MAP2K1, MAP4K1, MAP7, MAST2, MAX, MCM2, MCM3, MCM4, MCM5, MCM7, MDH1, MDH2, MEF2A, MGLL, MIF, MKI67, MKX, MOSPD1, MPC2, MSH6, MTA3, MTHFD1, MUC1, MYBPC2, MYCBP2, MYD88, MYL12A, MYL12B, MYL6, MYO1B, MYO5C, NACA, NADK2, NANS, NASP, NCALD, NCAPG, NCOR1, NDUFB5, NDUFB8, NDUFS4, NDUFV3, NENF, NFKB1, NIBAN1, NKIRAS1, NMT1, NOP58, NPM1, NR1D1, NR4A1, NSA2, NT5C3A, NUCKS1, NUDT1, NUDT16, NUDT17, NUF2, OAT, OCIAD2, OLA1, OXCT1, PACC1, PAFAH1B3, PAICS, PAK2, PARN, PCBD1, PCBD2, PCDHAC2, PCLAF, PCNA, PDE4DIP, PEBP1, PGLS, PGM1, PHTF2, PHYH, PIGR, PIK3CB, PIM3, PITPNM2, PKIB, PLCD1, PLEK, PLEKHF1, PLP2, PPA2, PPFIBP1, PPIA, PPIH, PPM1K, PPP1R7, PPP2CA, PRAF2, PRAG1, PRAM1, PRDX5, PRDX6, PRKCB, PRPF6, PRPSAP2, PSIP1, PSMA7, PSMB7, PSMD14, PSMG1, PSMG2, PSTPIP2, PTGER2, PTGR1, PTK2, PTMS, PTPN9, PYCARD, PYGL, PYROXD2, RAB32, RAB5B, RAB6A, RACGAP1, RARA, RASD2, RASGEF1B, RASSF4, RB1, RBM3, RBPMS, RBX1, RFXANK, RHOA, RIF1, RINL, RNASEH2B, RNASEH2C, ROGDI, RORC, RPA1, RPA3, RRM1, RTF2, RTRAF, RUNX2, RUNX3, SAMD13, SAMHD1, SAT2, SCAMP5, SCAND1, SCAP, SEM1, SEPTIN11, SEPTIN6, SEPTIN7, SERF2, SH3BGRL, SH3BGRL3, SHTN1, SIAH1, SIRAL2, SLC14A1, SLC16A11, SLC20A1, SLC22A17, SLC25A13, SMARCA2, SMARCAD1, SMARCC1, SMC2, SMC3, SMC4, SMC5, SMCO4, SMS, SNRPD1, SNRPD2, SNRPF, SNRPG, SNX10, SNX25, SOD1, SOX4, SPINT2, SPP1, SPRY2, SQOR, SREK1IP1, SRI, SRPK2, SRSF10, SRSF7, ST6GAL1, STMN1, STYXL1, SUB1, SUCLG1, SULF2, TBC1D14, TCEAL8, TCF7, TERF1, THSD4, TIMM8A, TMA7, TMEM131L, TMEM14C, TMEM167A, TMEM184B, TMEM225B, TMEM254, TMEM256, TMEM263, TMEM35B, TMPO, TNFSF15, TOMM7, TOP2A, TPM4, TPX2, TRAPPC1, TRERF1, TRIM14, TRMT10B, TRNT1, TSPYL4, TTC28, TTC7A, TVP23A, UBE2C, UBE2E3, UBXN4, UCHL1, UCP2, UGDH, UHRF1, UMPS, UQCR11, USP14, USP32, UTP11, VASP, VDAC2, VPS29, VRK1, WDFY2, WDR81, WEE1, WNT11, WWC2, XPO1, XRCC2, XTBD1, YBX3, YWHAE, YY1, ZNF296, ZNF362, ZNF385A, ZNF414, ZNF608, ZNHIT1

Column: DataSheet_2.xlsx-c14-gene
Caption: as determined by Seurat’s FindAllMarkers, across all clusters. Complete gene lists are given in **Supplementary File 2**  Click here for additional data file
Genes (650): AAK1, AANAT, ABCA1, ABCC5, ABCG1, ABHD12, ABHD17A, ABHD4, ABL1, ABRACL, ACLY, ACO1, ACP2, ACP5, ACSF2, ACSS3, ADA, ADAM10, AGPAT5, AGTRAP, AIF1, AKIRIN2, AKNA, AKR1A1, AKR1B1, ALDH1A1, ALMS1, ALOX5, ALOX5AP, AMDHD2, ANAPC11, ANKRD29, ANO10, ANO6, AOC1, AP1B1, AP2A2, AP2S1, APLP1, APLP2, APOE, APP, APPL2, ARHGAP1, ARHGAP12, ARHGAP25, ARHGEF10L, ARHGEF12, ARID5A, ARL11, ARL14EP, ARL6IP5, ARMCX3, ARRDC3, ARSB, ARSK, ASAH1, ASL, ASPA, ATF5, ATOSA, ATOX1, ATP13A1, ATP13A2, ATP5PB, ATP6AP1, ATP6AP2, ATP6V0A1, ATP6V0B, ATP6V0D2, ATRAID, ATRN, ATXN2, ATXN7L3B, AVPI1, BAIAP2, BCAM, BCAP31, BCL3, BCO2, BLVRA, BMP2K, BRI3, BRIP1, BRMS1, BSG, C1GALT1, C1QA, C1QB, C1QC, C2CD2L, C5AR1, CALU, CAT, CCDC152, CCDC186, CCL3, CCL8, CCNG1, CCNQ, CCR1, CD14, CD19, CD2, CD300LG, CD302, CD38, CD53, CD63, CD68, CD82, CD9, CD99, CDC42BPB, CDHR1, CEACAM1, CEPT1, CFDP1, CHCHD7, CHKA, CHST2, CIRBP, CITED4, CLCC1, CLCN6, CLCN7, CLEC4A, CLN8, CLPTM1, CLPTM1L, CLTC, CMC1, CMTM3, CNDP2, COMT, COPRS, COX5B, COXFA4, CPPED1, CREG1, CRYBG3, CRYL1, CSF1R, CSNK1D, CST7, CSTB, CTNNB1, CTNS, CTSA, CTSB, CTSC, CTSD, CTSH, CTSZ, CTTNBP2, CTXN3, CXXC5, CYB561A3, CYB5A, CYB5R1, CYBB, CYP4V2, CYSTM1, DAB2, DBNDD2, DDX24, DEFB4A, DENND1C, DENND3, DEPDC7, DFFA, DHRS3, DHX15, DIP2B, DLC1, DLD, DNAJC5, DNASE1L3, DNASE2, DNER, DOCK11, DPP7, DPY19L1, DRAM1, DRAM2, DST, DTNBP1, DUSP3, DUSP6, DYNLT3, DYSF, EEF1G, EEPD1, EHD1, EHMT2, EIF4A3, EIF4G3, EMC10, EML2, ENPP2, ENTPD8, EPB41L2, EPB41L3, EPB41L4A, EPHA2, ERC1, ERP44, ETS2, EVI5L, EXO5, EXT1, F8, FABP5, FADS1, FADS2, FADS6, FAM174A, FAM181B, FAM20C, FBH1, FCGR1A, FCGRT, FDPS, FEM1A, FKBP15, FKBP2, FMNL2, FMNL3, FNDC3B, FNIP1, FOLR2, FRG1, FRMD4A, FTL, FURIN, FYB1, GAB1, GALNT1, GALNT12, GAMT, GAS6, GAS7, GLB1, GLMP, GLUL, GNPDA1, GNS, GOLM2, GPCPD1, GPNMB, GPR155, GPR34, GPX4, GRAP, GRINA, GRK5, GRN, GSE1, GSTT1, GUSB, GYS1, HACD3, HADH, HAVCR2, HEBP1, HERPUD1, HEXA, HEXB, HIVEP3, HMOX1, HPSE, HSF4, HSPE1, HTRA1, HYAL1, ICOS, IFI6, IFNAR1, IFNAR2, IFRD2, IGF1, IGF2R, IGFALS, IL10, IL18, IL2RG, INPPL1, INSIG1, IPO5, IQGAP2, ISCU, ITGAM, ITGAV, ITM2B, ITSN1, JAK1, JKAMP, KCNT1, KDM3A, KIAA0513, KIAA2013, KIF16B, KIRREL2, KLC2, KLF11, KLHL24, KLK1, LAMP1, LAMTOR2, LAMTOR5, LAPTM4A, LAPTM5, LDAF1, LDLR, LEPROT, LEPROTL1, LGALS3, LGALS3BP, LHFPL2, LILRA4, LIPA, LPCAT3, LRCH4, LRP1, LRRC25, LRRC47, LTBP2, LYPLAL1, LYSET, M6PR, MACF1, MAFG, MALSU1, MAN1C1, MAN2B1, MAOA, MAP1LC3A, MAP2K6, MARVELD1, MAT2A, MAT2B, MCF2L, MDFIC, MED25, MED31, MERTK, METTL8, MFN2, MFSD1, MGAT5, MGST2, MILR1, MMP14, MOSPD2, MPP1, MRAS, MS4A7, MT-ND1, MTMR12, MX2, MYO5A, MYO5C, NAA20, NAAA, NABP1, NAGLU, NCEH1, NCF1, NCK1, NCOA1, NCSTN, NDFIP1, NDST1, NDUFA10, NDUFA11, NDUFA13, NEK6, NFE2L2, NFIA, NKG7, NOP10, NPC1, NPC2, NPL, NR1H3, NRP2, NRTN, NTPCR, NUDT9, NUPR1, OCRL, OSBPL1A, OSTM1, P4HA1, PAOX, PARVB, PATL1, PDGFB, PDXK, PEA15, PEPD, PFDN6, PGAM5, PGAP6, PGPEP1, PHACTR1, PHACTR4, PHAX, PHC2, PHLDA1, PHYH, PIK3CD, PIR, PKDCC, PKIB, PLA2G15, PLA2R1, PLAU, PLAUR, PLD3, PLEKHF2, PLGRKT, PLIN3, PLOD1, PLTP, PLXNA2, PLXNB2, PLXNC1, PMEPA1, PODNL1, POLA1, POMP, PPARD, PPDPF, PPIC, PPIF, PPM1H, PPP1R37, PPP2R5C, PRDM1, PRDX1, PRNP, PROCA1, PRXL2C, PSAP, PTK2, PTPN6, PTPRF, PXDC1, PYROXD2, QDPR, RAB11FIP5, RAB13, RAB1A, RAB20, RAB42, RAB9A, RALGPS2, RAMP1, RARRES1, RARRES2, RASA3, RASAL2, REEP3, REEP5, RELL1, RENBP, RETREG2, REXO2, RGL1, RGL2, RGS20, RHOQ, RIN2, RNASET2, RNF128, RNF130, RNF214, RNF41, RRBP1, RREB1, RTN4, RUBCNL, RUFY3, SAMD8, SARAF, SASH1, SAT1, SBF2, SCAMP2, SCAMP5, SCARB1, SCARB2, SCD, SCIN, SCPEP1, SDC3, SDCBP, SDF4, SDK1, SEC14L1, SEC62, SELENOP, SERINC1, SESN1, SFT2D1, SGK3, SGMS1, SGPL1, SGSH, SLAMF6, SLC12A7, SLC15A3, SLC1A3, SLC1A5, SLC29A1, SLC29A3, SLC2A1, SLC31A2, SLC35A5, SLC35F6, SLC37A2, SLC39A10, SLC3A2, SLC40A1, SLC43A1, SLC43A2, SLC48A1, SLC66A2, SLC6A9, SLC7A7, SLC7A8, SLC9A6, SLC9A9, SLCO2B1, SLF2, SMAP2, SMARCA1, SMOC1, SMOX, SMPD2, SMPDL3A, SNX24, SNX29, SNX5, SORL1, SPCS2, SPIC, SPIRE2, SPOCK2, SPSB1, SREBF1, SRGAP1, ST3GAL1, ST6GALNAC4, STARD8, STIMATE, STK26, STX12, SULT1A1, SURF4, SUSD6, SYNGR1, SYS1, TBC1D12, TBC1D16, TBC1D8, TBC1D9B, TCEA1, TCF4, TCN2, TEX12, TEX2, TFEC, TGFBR2, TIMD4, TIMM44, TLK1, TLR4, TM4SF5, TM6SF1, TMCC1, TMCO1, TMEM106C, TMEM134, TMEM138, TMEM140, TMEM158, TMEM163, TMEM185B, TMEM35B, TMEM37, TMEM63A, TMEM86A, TMIGD3, TMTC4, TNFRSF10D, TNFRSF13C, TNFRSF21, TNFSF12, TNRC18, TNS1, TOMM40, TOR1A, TOR1B, TOR3A, TP53INP1, TPD52, TPD52L2, TPP1, TPT1, TRAF3, TRPS1, TSC22D1, TSPAN11, TSPAN32, TSPAN4, TSPAN7, TSPAN9, TSPEAR, TST, TTYH2, TTYH3, TXNRD1, UAP1L1, UBE2E1, ULK1, URB1, USP20, USP36, UTP3, VAT1, VAV3, VEGFB, VKORC1, VPS13C, VPS26C, WDFY3, WDR11, XYLT2, ZC2HC1A, ZC3H12C, ZDHHC20, ZFHX3, ZFP36L2, ZFYVE21, ZMIZ2, ZNF706, ZNF710, ZRANB1
